Source: Rummagene, which extracts columns of genes from supplementary tables. Genes are given as human symbols even where the study used another organism, and not in the table's order.

Genes (8): CD63, CD81, GFAP, HSPA1A, NEFH, PECAM1, RBPMS, TSG101
Column: v1.xml-Table_1-Name

Paper: PMC10005109
